Paper: PMC13289722
Source: Rummagene, which extracts columns of genes from supplementary tables. Genes are given as human symbols even where the study used another organism, and not in the table's order.

Column: v1.xml-Table_1-Symbol_alias
Genes (25): ACKR1, AKT1, CD34, CDC42, CXCR4, CYP1B1, EFNB2, EMCN, EPHB4, FOXC1, FOXC2, LMX1B, LYVE1, NPNT, PAX6, PDPN, PITX2, PROX1, PTPRB, ROBO4, RTN4, SELP, SLIT2, VEGFA, YAP1
